Paper: PMC8093144
Gene lists read by software from the paper's tables and supplementary files (Rummagene). Names were converted to human gene symbols, whatever the organism studied; row order is not kept.

Column: Table_2.docx-0-Table-2_AR_cofactors_in_AR_pull-down_proteins
Caption: total of 27 confirmed AR coregulators were screened, among which 22 AR coactivators ( **Supplementary Table 2**)  Click here for additional data file
Genes (12): ACTB HMGA1 HMGB1 HMGB2 HNRNPK HSPA1A HSPD1 PRMT1 RBM14 SELENBP1 SNW1 SUB1

Column: Table_2.docx-0-Table-2_AR_cofactors_in_AR_pull-down_proteins_4
Caption: total of 27 confirmed AR coregulators were screened, among which 22 AR coactivators ( **Supplementary Table 2**)  Click here for additional data file
Genes (11): AP1B1 CDC37 CDC42 FLNA PARK7 RACK1 SAFB TAF15 THRAP3 TRIM21 UBE2N

Column: Table_4.docx-0-Table-4_Unique_skeleton_proteins_in_cytoplasmic_AR_pull-down_proteins_of_LNCaP-AI_cells
Caption: Click here for additional data file
Genes (14): ACTA1 ACTR1A ACTR3 FLNA FLNB KIF15 KIF5B LCP1 MAPRE1 MYH10 MYH14 MYO1C MYO6 SEPTIN4

Column: Table_3.docx-0-Table-3_Presumptive_AR_cofactors_in_AR_pull-down_proteins
Caption: Moreover, a total of 46 proteins were screened as candidates for AR cofactors ( **Supplementary Table 3**)  Click here for additional data file
Genes (22): ANXA2 APEX1 CKB CTNNA1 CTNND1 CTSD FLNB HNRNPD HNRNPH1 HNRNPU HSPA8 HSPH1 LYAR MYH9 PDIA3 S100A7 S100A8 S100A9 STIP1 TRIM28 ZNF148 ZNF346

Column: Table_3.docx-0-Table-3_Presumptive_AR_cofactors_in_AR_pull-down_proteins_4
Caption: Moreover, a total of 46 proteins were screened as candidates for AR cofactors ( **Supplementary Table 3**)  Click here for additional data file
Genes (21): ANXA5 C1orf116 DNAJA1 DNAJC3 DNAJC7 DNAJC8 FILIP1 HMGB3 HNRNPCL1 HSPE1 ILF2 PRMT5 RANBP2 RBMX STRBP TGM3 TIPRL TPM1 USP14 USP5 ZNF618
